Paper: PMC13561900
Gene lists read by software from the paper's tables and supplementary files (Rummagene). Names were converted to human gene symbols, whatever the organism studied; row order is not kept.

Column: Table_1.docx-0-Gene
Genes (9): CDKN1A CDKN2A HPRT1 IL1B IL6 NOTCH1 TNF TP53 VCAM1
